Paper: PMC13797280
Source: Rummagene, which extracts columns of genes from supplementary tables. Genes are given as human symbols even where the study used another organism, and not in the table's order.

Column: mmc1.pdf-0-Gene_Name
Genes (12): CD34, CXCR4, DLL4, FLT4, LYVE1, NOTCH1, NR2F2, NRP1, NRP2, PDPN, PROX1, SOX18
